Source: Rummagene, which extracts columns of genes from supplementary tables. Genes are given as human symbols even where the study used another organism, and not in the table's order.

Genes (5): CLU FOXO6 GAPDH KDM6B USP7
Column: main.nxml--Gene
Caption: from Ribobio (Guangzhou, P.R. China). The sequences of the primers used are listed in **Table1**  qRT-PCR primer sequencesGAPDHFOXO6JMJD3CLUUSP7USP7-proCLU-pro

Paper: PMC7972937
